Paper: PMC3786390
Source: Rummagene, which extracts columns of genes from supplementary tables. Genes are given as human symbols even where the study used another organism, and not in the table's order.

Column: fimmu-04-00301.nxml--Gene
Caption: of CD. Two of the most prominent associations with CD have been autophagy-related gene **1**  Genetics of aberrant autophagy in IBDATG16L1NOD2XBP1IRGMLRRK2ULK1PTPN2
Genes (7): ATG16L1, IRGM, LRRK2, NOD2, PTPN2, ULK1, XBP1
